Paper: PMC12501927
Gene lists read by software from the paper's tables and supplementary files (Rummagene). Names were converted to human gene symbols, whatever the organism studied; row order is not kept.

Column: pr5c00290_si_002.xlsx-S5-Unnamed_5
Genes (946): SERPINA3, PRCP, APOF, PSMB2, MAN2A1, ADAMTS1, CCT4, S100A8, PLAAT3, NIN, IMPA2, C3, CALML5, CCHCR1, FHL1, HMCN1, HPX, ELMO3, TNIP3, GOLM1, CCT6A, CD44, ZNF175, RPTOR, MMP2, SERPINA11, BPIFB1, TBPL2, CHL1, PLEC, BID, TOLLIP, HMCN2, STIP1, ANG, STXBP2, IL6ST, ITGB3, ARHGDIA, NRDE2, COL1A1, CFP, PSMA5, CREG1, CD47, RPLP2, LCA5, TXNL1, NCAM1, SOD3, RPS9, OAF, F12, TRMT61B, RAVER1, ASAH1, CTSC, PGK1, SIRPG, MAN2B2, C4BPB, VANGL2, GMPR, ACTR2, MAGEA10, ZNF416, PGLYRP2, MSLN, ADGRG2, ICAM2, VNN1, SERPINB1, ADGRE5, GP5, ALDOC, NENF, SERPINE2, WIPI1, SLC26A6, GP1BB, ACOT8, VPS52, FAM178B, CP, PFKL, RPS7, FKBP3, FHOD1, ADAMTSL2, SLC3A2, ANXA1, COL10A1, LRRC7, FLT4, ZC3H13, SERPINA7, TRIM46, SAFB, PPL, CETP, ENPP2, NCOR2, DYNC1H1, MYL9, PTGDS, MRPS16, KPNB1, TPM4, TUBA1B, NTRK2, RAB27B, ITIH1, VDAC1, LAMA2, FGB, CA2, INTS2, SDF4, SERPINA10, ENO1, PFKP, SCUBE3, TGM3, COMP, ACTN1, DCUN1D5, IGF2R, PDLIM2, CHGA, CD46, EEF1G, SERPINA9, ATM, CTBS, PYCARD, PROS1, ALDOA, KCNS1, AZU1, CKM, CDH1, CFI, WDR55, EHD1, LCN2, IFT172, LTN1, C8A, SAT1, GOLM2, ADAMTS14, SNRPD1, CEACAM1, SLC38A10, TEX261, HS6ST2, COLEC10, APEH, SPP1, BLVRB, CNN2, SEPTIN4, MEGF10, C4BPA, FAT2, SCARA5, WDR1, EIF6, FOLH1, LEPR, ARG1, NECTIN3, PGLS, AZGP1, PLEK, TSHZ2, LAMP1, GSDMA, HUNK, BIN2, KIAA1217, CAND1, VTN, AHNAK, GGCT, CCDC126, LYZ, SERPINA1, CAPN1, RAB11A, PMEL, CR1L, KPRP, SEC61A2, PARVB, C8B, ALOX12B, DBNL, HAUS1, ANXA2, MILR1, CLIP2, HEXB, FAF1, GAPDHS, SMPDL3A, NYNRIN, TTYH1, NBL1, PROZ, QSOX1, C1RL, HPCAL1, ATP6V1H, PPP2R1A, SLC1A2, DNM1L, ACTR3, RNF39, PRDX1, IZUMO1, ENC1, RSU1, GC, PRDX6, LYPD5, HGFAC, VMO1, F10, ADGRD2, RAB8A, MESP2, GDI1, DBI, CTSB, TFRC, YWHAE, C1S, ANKRD53, TPI1, CD163, KRT1, SRPRA, PIK3CD, LASP1, TBC1D30, TUBB4A, C1QTNF3, CORO1A, LCP1, ITGA2B, CDSN, MPO, ANKAR, S100A6, CFL2, SERPINF1, PSMA7, TRAPPC13, TGFBI, COL6A3, SAA4, FETUB, ICAM4, ADGRF5, DMKN, APP, CSTA, FCGR3A, B3GNT2, CCND3, SIRPA, LTA4H, LMNA, GPI, HSPB1, CACYBP, FN1, MGLL, NEURL4, HSPG2, NDRG1, ERLIN1, TGFB1I1, SKOR1, DRAP1, CDC37, BEND3, TTC31, CAVIN2, TPM3, F13B, CASR, PARP6, KIF2B, METTL3, SULT2B1, PRSS2, PUM3, KIF2A, CAP1, S100A16, HSP90AB1, SPARCL1, DPP7, PZP, TUBA8, CAT, SERPINA4, BASP1, EXTL2, ITIH4, AGT, MET, CDH6, MSN, DPP4, DNMT1, HIVEP3, NAP1L1, CFD, MYH3, SRC, SHBG, MASP1, APOA2, FGFR1, GALNS, GZF1, MRC2, IGFBP3, CALD1, PLS3, SH3BGRL, TTR, DSG1, THBS1, BTN3A1, IVL, MST1, CSRP1, HMGCS1, EEF2, SKAP2, RAB10, PGM1, CYP2U1, C6, PON3, MAST2, PSMC5, PGD, PRPH2, CSTB, ZNF544, GANAB, KCNH6, CALU, PPP1R12B, TGM1, ITIH3, OSBP, HSP90AA1, LARS2, HSPA8, CPN2, CNPY3, ARHGAP45, FABP5, TGFB1, VCP, COL11A1, FBXL20, AKAP12, C1QB, C7, CACNA1G, ACSBG1, PCDH12, VCL, FLG2, SYPL1, DSG2, SERPINA2, VWA8, CTSG, EHD3, PSMB1, DKK3, STOM, MPP7, FTL, CAST, SRGN, ALB, VASP, DHX8, ZNF382, GCC2, PEG3, BTK, LYVE1, FLNA, LILRA4, CSF1, FOXO3, AK1, C1QC, RCN1, SERPINB5, LYPD8, KRT9, GSN, FBN1, APOE, STK35, TUBB1, SERPINC1, PDCD6IP, SERPINF2, ITGB1, APOA4, RPL6, TGOLN2, ADARB1, ICOSLG, FGFBP2, FGA, TXN2, KIF26A, DDHD2, PLXDC2, MAMDC2, CD226, LAMB1, IGFBP5, CTSD, PRDX2, GSTP1, CANX, SERPIND1, ACTG1, ATP1A4, GP1BA, HEG1, TRMT1L, RD3L, NUCB1, ZSCAN29, DDX60, ACAN, SCN2A, SSR1, ADI1, KIF15, ABCD1, CRYBB3, RAD23B, KLHL20, FSTL1, SORBS1, C8G, PYGB, APMAP, CD84, SCNN1B, DSP, CADM1, MARCKS, PCOLCE, CORO1C, JCHAIN, CAPZB, KIT, SERPINB8, PPBP, IGF1, EPN3, BPTF, SELP, GOLGB1, ACTRT1, COTL1, PLG, F7, KRT24, YWHAB, CD5L, HPSE, BNC2, TRPC4, CD101, CST6, LYPD3, RBP4, PSTK, TF, VPS13C, ACE, AP1M1, YAF2, IL1RN, PLA2G7, FYB1, SERPINA5, HAL, CHI3L1, BAZ2B, SCN10A, IGFALS, TFPI, LTF, UGT8, RHOA, UNC13D, MSI2, FGG, SNX17, APOH, LCOR, IGFBP4, FCHO2, SAA2, DDX3X, H1-4, LDHB, DIP2C, ANGPTL3, RAP1B, ABHD8, CNDP1, LUM, PRNP, F9, DSC3, PON1, DNAAF2, ACTN4, AMBP, ALDH4A1, USP4, LSAMP, IDS, ESAM, LGALS3BP, ITLN1, FABP6, NME2, AMY2B, BLMH, LTBP1, CALM1, ANK2, MYH14, RPL9, B3GAT2, LOX, TRIM77, F2, GPX3, LIMK1, CEP135, NOTCH1, EPB41, ATG9B, CLU, COL1A2, UBE3B, PRKAR1A, UBE2H, F8, DNAJB1, DSC1, COL2A1, CDA, CLIC1, NCK2, GSR, VIM, TBXAS1, IGFBP1, ERVMER34-1, EVPL, CTNNA1, CDH5, PAPSS2, HBB, FHL2, SERPINE1, C9, RPS28, LZIC, KANK3, PNLIP, S100A4, APCS, ALDH1A1, NOL10, PCYOX1, TLN1, PLTP, GRN, ISCA2, TSKU, RFX6, KCNQ2, TIMP2, TPM1, CRISP3, TREML1, CLIC3, LRG1, CPN1, SOD1, S100P, A1BG, DYNC1I2, ADIPOQ, APOC4, IDE, PTPRJ, CD14, DHODH, MAP4, RPL18, AXL, C5, NMT1, RRBP1, SYCP1, GPNMB, AHSG, SELE, CTNNA2, AFM, EMILIN3, SMTN, SERPINA6, IGF2, MYLK, FASTK, EPHA6, SNX12, ITM2B, SERPING1, PCBP1, CCDC88A, MIF, ALPL, IFNAR2, STK4, CDK5RAP2, SLC1A7, CNTLN, COL6A1, HYAL1, MASP2, ATG4D, GSTM2, NDST1, GPATCH2L, RECK, CA1, EIF2S2, PLBD1, JUP, PPIB, DLGAP1, RPS13, TOM1, RBIS, EFEMP1, RPN1, FCN3, USP35, ADAMTS13, MAN1A1, BTF3L4, MYL12A, PCSK9, DUS3L, PSMB5, PF4V1, CS, TPM2, IL1R2, NHSL2, THBS4, BTD, ASPRV1, OLFM1, F5, CAPNS1, GDI2, BCHE, ABCD2, DOCK3, GLIPR2, WDFY3, TRMT11, LPA, MOB4, KCNA5, FLNB, MMRN1, AKR1B10, ZNF536, VCAM1, TAGLN2, LRTM3, MB, TBL1XR1, PTPRG, PRXL2B, PSMB6, PROC, ATP5F1A, ITIH2, B2M, CDH2, KRT4, GRHL3, IGFBP2, RPS3, APOC2, PRKDC, UCHL5, MEGF9, H4C6, AP2B1, ASXL1, ARHGDIB, LORICRIN, VWF, APOA1, DPEP2, PSMB3, LCAT, FSIP2, CFB, MALT1, NCCRP1, PDLIM1, P4HB, NUP210L, MYH7, PDS5B, PECAM1, PLXDC1, RBAK, IL1RAP, PYGM, VASN, EEF1B2, PROCR, PRKCSH, DAPK1, GPATCH3, CRP, PI16, ZNF540, PRSS21, SELL, SNCA, CRB1, CD99, GGH, GEMIN5, F11, RAB28, SMKR1, CFHR5, APOB, DBN1, TGM5, CALML3, RAB8B, TKT, ANPEP, KNG1, WWC3, PIGR, LBP, SCGB3A2, ZNF627, OMD, CST3, SYF2, FABP4, NUFIP1, CUTA, CASP14, EPHA3, APOC1, NAGLU, ICAM1, MERTK, ALLC, NEXN, CAPN2, UGT2A1, SCG3, CSF1R, CFH, AKNA, LDHA, ARHGAP1, ADAMDEC1, PSAP, TXNDC16, ATRN, CRTAC1, KRT71, TFR2, LIMS1, PODXL, S100A11, POSTN, CALR, ADAMTS7, ADAMTS18, B4GALT1, LAMP2, COL4A2, ALOX15, DBH, FGL2, PF4, MTERF1, CNTN4, FBXW9, CTSA, AOC2, RAI14, ECM1, CTSZ, PSMA1, YWHAG, SFSWAP, KALRN, APOM, RMC1, KLKB1, CNOT6, PSMD2, USP5, PKP1, MYH9, FMN2, APOD, NID1, PLBD2, TNC, TTBK1, MAPRE2, NOTCH2, HNRNPK, TIMP1, NECTIN1, PDIA3, AGA, HYOU1, ACTBL2, AHRR, C1R, GPLD1, SLC25A21, CCDC47, CAMP, MEGF8, HRG, CR2, CRABP2, DIAPH1, S100A9, CDH13, FIZ1, TP53BP1, SBSN, ESYT1, CDK18, ZYX, SRRM4, FBLN1, SPARC, ADGRG6, INTS1, ILK, ADGRG1, HSPA5, MCAM, CFL1, TKFC, ZBTB33, TAF4B, ZNF696, AMH, SFN, FERMT3, FBXO24, EPS15, SERPINB12, SNX29, AK2, MBL2, EIF4G2, AOC1, CPA4, GPRASP2, CPS1, MMRN2, KLHL6, CD109, ANTXR1, GAPDH, PNP, PEPD, RIPK2, LRRFIP2, PBRM1, POF1B, RNASE4, ARHGAP27, GCN1, HYI, ORM1, PDIA6, SAA1, S100A14, IGFBP6, MYL6, F13A1, CIBAR1, HABP2, DYNC2H1, SACK1C, LAP3, ALCAM, SERPINB7, CORO1B, CLEC3B, GABRA2, DNAJB2, PCGF2, PFN1, NRG2
